Source: Rummagene, which extracts columns of genes from supplementary tables. Genes are given as human symbols even where the study used another organism, and not in the table's order.

Genes (1040): A2M, ABCA12, ABCA13, ABCA4, ABCB11, ABCC6, ABCC9, ACACA, ACAN, ACAP1, ACKR2, ACP2, ACP4, ACSBG1, ACSM2A, ACSM3, ACSM5, ACTL6A, ACTR2, ACVR1B, ADAM12, ADAMTS10, ADAMTS13, ADCY3, ADCY5, ADCY8, ADCYAP1R1, ADGRB3, ADGRF1, ADGRG4, ADRA1D, AEBP1, AFF2, AGBL5, AGL, AGMAT, AGR2, AHNAK, AHNAK2, AK9, AKNA, AKR7A3, ALB, ALDH1A3, ALG11, ALLC, ALOX12, ALX4, AMER3, ANAPC1, ANGPTL2, ANK1, ANK3, ANKAR, ANKRD12, ANKRD13A, ANKRD30A, ANKRD33, ANO3, ANO9, ANXA5, AOPEP, AP4M1, APBA2, APLF, APOB, APOL3, AQP8, ARAP1, ARAP3, ARFGAP3, ARFGEF2, ARGFX, ARHGAP31, ARHGAP33, ARHGEF12, ARHGEF33, ARID1A, ARL14EP, ARMH2, ARNT2, ARX, ASAH2B, ASAP1, ASXL1, ASXL2, ATAD2B, ATAD5, ATF7IP, ATG16L2, ATMIN, ATP11A, ATP2A1, ATP2A3, ATXN2, ATXN7L2, AUTS2, AVL9, AVPR1A, BANP, BAP1, BCAP29, BCL11A, BCOR, BCORL1, BDKRB1, BEGAIN, BEND4, BEND5, BICD2, BICDL1, BLTP1, BPHL, BRCA2, BRD4, BRINP3, BTBD3, BTBD8, C11orf24, C1QL3, C1orf174, C2CD4B, C6orf132, C8A, C9orf72, CACHD1, CACNA1A, CACNA1D, CACNA1I, CACNA2D4, CADPS, CAMSAP3, CAMTA1, CAMTA2, CAPN15, CARD11, CARNMT1, CARNS1, CASP2, CASP5, CBFB, CBL, CBS, CCDC150, CCDC183, CCDC27, CCDC39, CCDC9, CCL3, CCN1, CCND2, CCND3, CCNL1, CCNL2, CD163L1, CD47, CD84, CDH1, CDH23, CDH6, CDHR3, CDK10, CDK13, CDK3, CEBPA, CENATAC, CENPB, CENPE, CEP152, CEP55, CEP85, CERS2, CES2, CFAP47, CFAP54, CFAP65, CFAP70, CHD3, CHD5, CHD8, CHDH, CHRM1, CHRNA3, CHRND, CILP2, CIP2A, CKLF, CLASP1, CLDN15, CLHC1, CLIP1, CLK3, CLP1, CLUH, CMTM2, CNGB3, CNOT1, CNOT8, CNTN5, COL13A1, COL16A1, COL21A1, COL22A1, COL2A1, COL4A2, COL5A2, COL6A3, COL6A6, COL7A1, COL9A1, COL9A3, COPA, COQ10A, COQ2, COQ7, CPA5, CPXM1, CRAMP1, CRCP, CREBBP, CRHR1, CRTC1, CSF1R, CSF3R, CTNS, CUBN, CUL4B, CUX1, CYP27A1, CYP2A13, CYP2F1, CYP3A43, CYP4B1, CYP4F2, DAB1, DCBLD1, DCBLD2, DCC, DCDC1, DCHS1, DCHS2, DDB1, DDX39A, DDX51, DEFB1, DEMA1, DHX15, DHX37, DIAPH1, DIDO1, DIP2A, DIPK1C, DLC1, DMD, DMRTA2, DNAAF1, DNAH10, DNAH11, DNAH14, DNAH2, DNAH3, DNAH5, DNAH7, DNAH8, DNAI2, DNAJC1, DNM3, DNMT3A, DOCK6, DPP6, DPYSL3, DRD1, DROSHA, DSC3, DSCAM, DSCAML1, DSPP, DUXA, DVL1, DYM, DYNC2H1, EBP, ECSIT, EEFSEC, EGFR, EGLN2, EIF3E, ELAC2, ELAVL2, EMILIN3, EN1, ENTPD4, EP400, EPHA4, EPS8L2, ERC2, ERICH6B, ETNK1, ETV6, EXOC6B, EXOSC10, EXPH5, EZH2, FAM117B, FAM120A, FAM124A, FAM135A, FAM234B, FAM47C, FANCA, FASTK, FASTKD4, FAT1, FAT3, FBN2, FBXL7, FBXO11, FBXO15, FBXO30, FBXW10B, FCGBP, FEZF2, FGF23, FIG4, FILIP1L, FLG2, FLNC, FLT3, FMNL1, FMNL2, FMO3, FNDC1, FOXJ2, FOXO4, FREM2, FREM3, FRY, FUNDC1, FUT5, FYN, GABBR1, GAL3ST1, GALR3, GATA1, GATA2, GBE1, GBX2, GCN1, GDF1, GDI2, GDPGP1, GEN1, GFOD1, GFRAL, GLB1L, GLI3, GLIS2, GNA15, GNAS, GNB1, GOLGA6L6, GPR152, GPR174, GRIK5, GRIN2A, GSE1, GSK3A, GTPBP1, GTPBP3, GZMM, H2AC16, H2BW1, H3-3A, HBP1, HCN1, HCST, HEATR4, HELZ2, HERC2, HERC5, HGD, HIKESHI, HINFP, HIRIP3, HIVEP2, HMCES, HNF4G, HNRNPM, HOXA1, HOXA10, HPSE2, HSD3B7, HSPA12B, HSPA1L, HSPG2, HTR7, HTT, HYDIN, IARS1, IBTK, IDE, IDH1, IDH2, IFNA16, IFNAR1, IGDCC4, IGFBP1, IGFN1, IGLON5, IGSF9B, IHH, IKZF1, IL1RAPL1, IL25, ILKAP, ING4, INIP, INPP4B, INPP5F, INSR, INTS1, IPO9, IQCB1, IQSEC2, IRS2, ISY1, ITGA4, ITGB1, ITPR1, IVL, JAK3, JAKMIP1, JAKMIP2, JARID2, JMJD1C, JPH2, JPH4, KALRN, KANSL1, KAT6A, KAT6B, KATNAL2, KATNIP, KCNA1, KCNG1, KCNH8, KCNMB2, KCNQ3, KCNU1, KDM1B, KDM6A, KHSRP, KIF1A, KIF5C, KIFC2, KIT, KLHDC7A, KLK6, KMT2A, KMT2B, KMT2D, KNSTRN, KPNA7, KRAS, KREMEN1, KRT18, KRT20, KRT26, KRT73, KRT85, KRTAP1-1, KRTAP26-1, KRTAP4-3, KRTAP5-3, KSR2, L1TD1, LAD1, LAMA1, LAMA4, LARP1, LDHD, LENG8, LETMD1, LINGO1, LNX1, LOXHD1, LPA, LPCAT2, LRFN1, LRFN5, LRP1, LRP1B, LRP3, LRP6, LRRC27, LRRC37A3, LRRK2, LY75, MACF1, MAG, MAGEA10, MAGEB18, MAGEB6, MAGEE1, MAJIN, MAML3, MAMLD1, MAN2A1, MANSC4, MAP1B, MAP2, MAP3K3, MAP7D1, MAP9, MAPK3, MAPK8IP2, MARCKSL1, MARK3, MARK4, MASP2, MBIP, MBNL1, MCM3, MDC1, MDGA2, MECP2, MECR, MED1, MED22, MEGF8, METAP1D, MEX3A, MFAP3, MGA, MGME1, MIA2, MICALL2, MLXIP, MMP15, MMP17, MMP21, MN1, MOAP1, MORC2, MOSMO, MRAP, MRE11, MROH2B, MRPL2, MRPL24, MSX1, MT-CO1, MT-CO2, MT-CYB, MT-ND5, MTA1, MTARC1, MTCL1, MTRR, MTSS1, MTTP, MTURN, MUC1, MUC12, MUC16, MUC19, MUC22, MUC5B, MUSK, MXRA5, MXRA8, MYB, MYBPC2, MYC, MYCBP2, MYEF2, MYH1, MYH15, MYOM3, MYT1, MZF1, NAA11, NAT14, NCAM2, NCOA2, NCSTN, NDRG2, NDUFAF6, NEGR1, NES, NEUROG2, NEXN, NF1, NFIA, NFIX, NFKBIZ, NHERF4, NID2, NIPBL, NKAP, NLRC5, NLRP14, NOC2L, NOL6, NOL7, NONO, NOP56, NOTCH1, NPAP1, NPAS2, NPHS1, NPIPB5, NPM1, NR1D1, NRAS, NRBP1, NRG3, NRIP1, NRXN1, NRXN3, NTM, NTRK2, NUGGC, NYX, OCRL, OGA, OLIG1, OPLAH, OPN4, OR10D3, OR11L1, OR1J2, OR2AG1, OR2B3, OR2T11, OR4F6, OR51S1, OR51V1, OR52A5, OR52E4, OR52K2, OR5AC2, OR5AR1, OR5T2, OSBPL3, OTOA, OTOG, OTUD7B, OVCH2, OVOL1, P4HB, PABPC4L, PAFAH1B2, PAGE3, PALLD, PARP12, PATZ1, PAX8, PCBP1, PCDH7, PCDHA10, PCDHB12, PCDHB2, PCDHB8, PCDHGA1, PCNT, PCOLCE, PCSK1, PDE6G, PDIA2, PDLIM2, PDSS1, PDZD2, PEDS1, PEDS1-UBE2V1, PER3, PERM1, PES1, PHF21B, PHF6, PHIP, PHKB, PHLDB1, PHRF1, PHTF2, PIEZO1, PIGM, PIGS, PIK3C2G, PILRA, PITPNC1, PKD1L1, PKHD1L1, PLA1A, PLAA, PLB1, PLCE1, PLEKHG2, PLIN4, PLPP3, PLXNA1, PLXNB2, PLXNB3, PML, PNPLA6, POLE, POLQ, POLR2A, POM121C, POP1, POTEJ, POU2AF3, POU6F2, PPFIA2, PPP1R12A, PPP1R15A, PPP1R21, PPP1R9A, PPP4R2, PPP6C, PRAMEF20, PRB2, PRB4, PRDM10, PRDM13, PRDM15, PRG4, PRKAR1A, PROM1, PROX2, PRPF8, PRR14L, PRR23C, PRRC2B, PSMD7, PSME4, PSMG3, PTBP2, PTGS2, PTK6, PTPN11, PTPN6, PUF60, PUS10, PWWP3B, PXDNL, QDPR, QRICH2, QTGAL, QTRT1, RAB3B, RABGAP1, RAC2, RAD21, RAD51B, RALGAPB, RAPGEF6, RASEF, RASGRF1, RASGRP4, RB1, RB1CC1, RBM12B, RBM39, RBM46, RBMXL2, RBMXL3, REG3G, RELN, REST, REV3L, RHOB, RIC3, RILP, RILPL1, RMC1, RNF113A, RNF133, RNF222, ROS1, RPGRIP1L, RPP14, RPS15A, RRAS2, RUNX1, RXRB, RYR1, RYR2, RYR3, S1PR3, SAMD9L, SAXO1, SBSN, SCAF1, SCARF2, SCG2, SCN10A, SCRN1, SEL1L2, SEMA3D, SEMA5B, SEMA6B, SERINC2, SERPINA10, SETBP1, SETD1B, SETD2, SF1, SF3B3, SFPQ, SGSM3, SH3BP5L, SH3PXD2A, SHANK1, SIGLEC1, SIK3, SIRPB2, SLAMF6, SLC11A2, SLC12A3, SLC12A6, SLC16A12, SLC17A8, SLC19A3, SLC1A5, SLC22A17, SLC22A31, SLC25A14, SLC25A52, SLC29A2, SLC30A10, SLC43A1, SLC44A5, SLC4A11, SLC5A6, SLC6A11, SLC6A12, SLC6A3, SLC7A2, SLF1, SLIT1, SLX4, SMARCC1, SMARCC2, SMC1A, SMC3, SMCHD1, SMCR8, SMO, SNAPC2, SNED1, SNRNP70, SNTG2, SOX8, SP100, SPACA1, SPARC, SPATA22, SPATA31G1, SPCS3, SPECC1L, SPESP1, SPMIP11, SPTBN2, SPTLC1, SRGAP1, SRSF1, SRSF2, SRSF6, ST3GAL3, ST3GAL4, ST6GAL2, STAB2, STAG2, STAM2, SUCO, SUGP1, SUGP2, SUMO2, SUZ12, SYF2, SYNE1, SYNM, TACC1, TAF5, TAGAP, TANC1, TAP1, TAS1R2, TBC1D10C, TBC1D17, TBC1D25, TBC1D31, TBL1XR1, TBL3, TBX15, TBX21, TBX5, TBXT, TCF3, TCHH, TCP1, TDRD9, TEKTL1, TELO2, TENT5C, TESK2, TET2, TEX55, TGFB1I1, TGFBI, TGFBR2, THBD, THSD7A, THSD7B, TICRR, TINAG, TJP1, TMEM126A, TMEM132D, TMEM200C, TMEM248, TMEM91, TMPRSS5, TNC, TNFRSF25, TNRC18, TNRC6B, TOPAZ1, TP53, TPD52L2, TPH2, TRA2B, TRABD, TRAK1, TRAK2, TRANK1, TRIM24, TRIM29, TRIM41, TRIM49B, TRIM64B, TRIM71, TRIML2, TRNAU1AP, TRPC6, TRPM7, TRRAP, TRUB1, TSHZ1, TSPAN3, TTC28, TTN, TUBA8, TULP4, TUT7, U2AF1, UBC, UBE2V1, UBQLNL, UBR5, UBTF, ULK1, UNC13B, UNC5CL, USH2A, USP15, USP28, USP34, USP35, USP48, UST, UTP20, VCX3A, VN1R4, VNN1, VPS13C, VPS4B, VPS54, VPS8, VSTM5, WAC, WAS, WDR81, WDR91, WNK2, WT1, WWC1, XIRP1, XIRP2, XPOT, YES1, YRDC, ZBED5, ZBED6, ZBTB7A, ZC3H12D, ZC3H14, ZC3H15, ZCRB1, ZFP37, ZFP92, ZFPM1, ZHX2, ZHX3, ZNF106, ZNF107, ZNF114, ZNF235, ZNF25, ZNF267, ZNF276, ZNF326, ZNF428, ZNF469, ZNF487, ZNF511, ZNF518B, ZNF552, ZNF568, ZNF587, ZNF627, ZNF638, ZNF677, ZNF696, ZNF713, ZNF716, ZNF74, ZNF746, ZNF747, ZNF791, ZNF816, ZNF835, ZNF836, ZNF860, ZNF865, ZNF91, ZRANB3, ZRSR2, ZSCAN5C
Column: advancesADV2021004962-suppl2.xlsx-ST7-Unnamed_4
Caption: Click here for additional data file

Genes (1026): A2M, ABCA12, ABCA13, ABCA4, ABCB11, ABCC6, ABCC9, ACAN, ACAP1, ACKR2, ACP2, ACP4, ACSBG1, ACSM2A, ACSM3, ACSM5, ACTL6A, ACTR2, ACVR1B, ADAM12, ADAMTS10, ADAMTS13, ADCY3, ADCY5, ADCY8, ADCYAP1R1, ADGRB3, ADGRF1, ADGRG4, ADRA1D, AEBP1, AFF2, AGBL5, AGL, AGMAT, AGR2, AHNAK, AHNAK2, AK9, AKNA, AKR7A3, ALB, ALDH1A3, ALG11, ALLC, ALOX12, ALX4, AMER3, ANAPC1, ANGPTL2, ANK1, ANK3, ANKAR, ANKRD12, ANKRD13A, ANKRD30A, ANKRD33, ANO3, ANO9, ANXA5, AOPEP, AP4M1, APBA2, APLF, APOB, APOL3, AQP8, ARAP1, ARAP3, ARFGAP3, ARFGEF2, ARGFX, ARHGAP31, ARHGAP33, ARHGEF12, ARHGEF33, ARID1A, ARL14EP, ARMH2, ARNT2, ARX, ASAP1, ASXL1, ASXL2, ATAD2B, ATAD5, ATF7IP, ATG16L2, ATMIN, ATP11A, ATP2A1, ATP2A3, ATXN2, ATXN7L2, AUTS2, AVL9, AVPR1A, BANP, BAP1, BCAP29, BCL11A, BCOR, BCORL1, BDKRB1, BEGAIN, BEND4, BEND5, BICD2, BICDL1, BLTP1, BPHL, BRCA2, BRD4, BRINP3, BTBD3, C11orf24, C1QL3, C1orf174, C2CD4B, C4orf54, C6orf132, C8A, C9orf72, CACHD1, CACNA1A, CACNA1D, CACNA1I, CACNA2D4, CADPS, CAMSAP3, CAMTA1, CAMTA2, CAPN15, CARD11, CARNMT1, CARNS1, CASP2, CASP5, CBFB, CBL, CBS, CCDC150, CCDC183, CCDC27, CCDC9, CCN1, CCND2, CCND3, CCNL1, CCNL2, CD163L1, CD47, CD84, CDH1, CDH23, CDH6, CDHR3, CDK10, CDK13, CDK3, CEBPA, CENATAC, CENPB, CENPE, CEP152, CEP55, CEP85, CERS2, CES2, CFAP54, CFAP65, CFAP70, CHD3, CHD5, CHD8, CHDH, CHRM1, CHRNA3, CHRND, CILP2, CIP2A, CKLF, CLASP1, CLDN15, CLHC1, CLIP1, CLK3, CLP1, CLUH, CMTM2, CNGB3, CNOT1, CNOT8, CNTN5, COL13A1, COL16A1, COL21A1, COL22A1, COL2A1, COL4A2, COL5A2, COL6A3, COL6A6, COL7A1, COL9A1, COL9A3, COPA, COQ10A, COQ2, COQ7, CPA5, CPXM1, CRAMP1, CRCP, CREBBP, CRHR1, CRTC1, CRYBG1, CSF1R, CSF3R, CTNS, CUBN, CUL4B, CUX1, CYP27A1, CYP2A13, CYP2F1, CYP3A43, CYP4B1, CYP4F2, DAB1, DCBLD1, DCBLD2, DCC, DCDC1, DCHS1, DCHS2, DDB1, DDX39A, DDX51, DEFB1, DEMA1, DHX15, DHX37, DIAPH1, DIDO1, DIP2A, DIPK1C, DLC1, DMD, DMRTA2, DNAAF1, DNAH10, DNAH11, DNAH14, DNAH2, DNAH3, DNAH5, DNAH7, DNAH8, DNAI2, DNAJC1, DNM3, DNMT3A, DOCK6, DPP6, DPYSL3, DRD1, DROSHA, DSC3, DSCAM, DSCAML1, DSPP, DUXA, DVL1, DYM, DYNC2H1, EBP, ECSIT, EEFSEC, EGFR, EGLN2, EIF3E, ELAC2, ELAVL2, EMILIN3, EN1, ENTPD4, EP400, EPHA4, EPS8L2, ERC2, ERICH6B, ETNK1, ETV6, EXOC6B, EXOSC10, EXPH5, EZH2, FAM117B, FAM120A, FAM124A, FAM135A, FAM234B, FAM47C, FANCA, FASTK, FASTKD4, FAT1, FAT3, FBN2, FBXL7, FBXO11, FBXO15, FBXO30, FBXW10B, FEZF2, FGF23, FIG4, FILIP1L, FLG2, FLNC, FLT3, FMNL1, FMNL2, FMO3, FNDC1, FOXJ2, FOXO4, FREM2, FREM3, FRY, FUNDC1, FUT5, FYN, GABBR1, GAL3ST1, GALR3, GATA1, GATA2, GBE1, GBX2, GCN1, GDF1, GDI2, GDPGP1, GEN1, GFOD1, GFRAL, GLB1L, GLI3, GLIS2, GNA15, GNAS, GNB1, GPR152, GPR174, GRIK5, GRIN2A, GSE1, GSK3A, GTPBP1, GTPBP3, GZMM, H2BW1, H3-3A, HBP1, HCN1, HCST, HEATR4, HELZ2, HERC2, HERC5, HGD, HIKESHI, HINFP, HIRIP3, HIVEP2, HMCES, HNF4G, HNRNPM, HOXA1, HOXA10, HPSE2, HSD3B7, HSPA12B, HSPA1L, HSPG2, HTD2, HTR7, HTT, HYDIN, IARS1, IBTK, IDE, IDH1, IDH2, IFNA16, IFNAR1, IGDCC4, IGFBP1, IGFN1, IGLON5, IGSF9B, IHH, IKZF1, IL1RAPL1, IL25, ILKAP, ING4, INIP, INPP4B, INPP5F, INSR, INTS1, IPO9, IQCB1, IQSEC2, IRS2, ISY1, ITGA4, ITGB1, ITPR1, IVL, JAK3, JAKMIP1, JAKMIP2, JARID2, JMJD1C, JPH2, JPH4, KALRN, KANSL1, KAT6A, KAT6B, KATNAL2, KATNIP, KCNA1, KCNG1, KCNH8, KCNMB2, KCNQ3, KCNU1, KDM1B, KDM6A, KHSRP, KIF1A, KIF5C, KIFC2, KIT, KLHDC7A, KLK6, KMT2A, KMT2B, KMT2D, KNSTRN, KPNA7, KRAS, KREMEN1, KRT18, KRT20, KRT26, KRT73, KRT85, KRTAP1-1, KRTAP26-1, KRTAP4-3, KRTAP5-3, KSR2, L1TD1, LAD1, LAMA1, LAMA4, LARP1, LDHD, LENG8, LETMD1, LINGO1, LNX1, LOXHD1, LPA, LPCAT2, LRFN1, LRFN5, LRP1, LRP1B, LRP3, LRP6, LRRC27, LRRC37A3, LRRK2, LY75, MACF1, MAG, MAGEA10, MAGEB18, MAGEB6, MAGEE1, MAJIN, MAML3, MAMLD1, MAN2A1, MANSC4, MAP1B, MAP2, MAP3K3, MAP7D1, MAP9, MAPK3, MAPK8IP2, MARCKSL1, MARK3, MARK4, MARS1, MASP2, MBIP, MBNL1, MCM3, MDC1, MDGA2, MECP2, MECR, MED1, MED22, MEGF8, METAP1D, MEX3A, MFAP3, MGA, MGAM2, MGME1, MIA2, MICALL2, MLXIP, MMP15, MMP17, MMP21, MN1, MOAP1, MORC2, MOSMO, MRAP, MRE11, MROH2B, MRPL2, MRPL24, MSX1, MTA1, MTARC1, MTCL1, MTRR, MTSS1, MTTP, MTURN, MUC1, MUC12, MUC16, MUC19, MUC22, MUC5B, MUSK, MXRA5, MXRA8, MYB, MYBPC2, MYC, MYCBP2, MYEF2, MYH1, MYH15, MYOM3, MYT1, MZF1, NAA11, NAT14, NCAM2, NCOA2, NCSTN, NDRG2, NDUFAF6, NEGR1, NES, NEUROG2, NEXN, NF1, NFIA, NFIX, NFKBIZ, NHERF4, NID2, NIPBL, NKAP, NLRC5, NLRP14, NOC2L, NOL6, NOL7, NONO, NOP56, NOTCH1, NPAP1, NPAS2, NPHS1, NPIPB5, NPM1, NR1D1, NRAS, NRBP1, NRG3, NRIP1, NRXN1, NRXN3, NTM, NTRK2, NUGGC, NYX, OCRL, OGA, OLIG1, OPLAH, OPN4, OR10D3, OR11L1, OR1J2, OR2B3, OR4F6, OR51S1, OR51V1, OR52A5, OR52E4, OR52K2, OR5AC2, OR5AR1, OR5T2, OSBPL3, OTOA, OTOG, OVCH2, OVOL1, P4HB, PABPC4L, PAFAH1B2, PAGE3, PALLD, PARP12, PATZ1, PAX8, PCBP1, PCDH7, PCDHA10, PCDHB12, PCDHB2, PCDHB8, PCDHGA1, PCNT, PCOLCE, PCSK1, PDE6G, PDIA2, PDLIM2, PDSS1, PDZD2, PEDS1, PEDS1-UBE2V1, PER3, PERM1, PES1, PHF21B, PHF6, PHIP, PHKB, PHLDB1, PHRF1, PHTF2, PIEZO1, PIGM, PIGS, PIK3C2G, PILRA, PITPNC1, PKD1L1, PKHD1L1, PLA1A, PLAA, PLB1, PLCE1, PLEKHG2, PLIN4, PLPP3, PLXNA1, PLXNB2, PLXNB3, PML, PNPLA6, POLE, POLQ, POLR2A, POP1, POTEJ, POU2AF3, POU6F2, PPFIA2, PPP1R12A, PPP1R15A, PPP1R21, PPP1R9A, PPP4R2, PPP6C, PRAMEF20, PRB2, PRB4, PRDM10, PRDM13, PRDM15, PRG4, PRKAR1A, PROM1, PROX2, PRPF8, PRR14L, PRR23C, PRR36, PSMD7, PSME4, PSMG3, PTBP2, PTGS2, PTK6, PTPN11, PTPN6, PUF60, PUS10, PWWP3B, PXDNL, QDPR, QRICH2, QTGAL, QTRT1, RAB3B, RABGAP1, RAC2, RAD21, RAD51B, RALGAPB, RAPGEF6, RASEF, RASGRF1, RASGRP4, RB1, RB1CC1, RBM12B, RBM39, RBM46, RBMXL2, RBMXL3, REG3G, RELN, REST, REV3L, RHOB, RIC3, RILP, RILPL1, RMC1, RNF113A, RNF133, RNF222, ROS1, RPGRIP1L, RPS15A, RRAS2, RUNX1, RXRB, RYR1, RYR2, RYR3, S1PR3, SAMD9L, SAXO1, SBSN, SCAF1, SCARF2, SCG2, SCN10A, SCRN1, SEL1L2, SEMA3D, SEMA5B, SEMA6B, SERINC2, SERPINA10, SETBP1, SETD1B, SETD2, SF1, SF3B3, SFPQ, SGSM3, SH3BP5L, SH3PXD2A, SHANK1, SIGLEC1, SIK3, SIRPB2, SLAMF6, SLC11A2, SLC12A3, SLC12A6, SLC16A12, SLC17A8, SLC19A3, SLC1A5, SLC22A17, SLC22A31, SLC25A14, SLC25A52, SLC29A2, SLC30A10, SLC43A1, SLC44A5, SLC4A11, SLC5A6, SLC6A11, SLC6A12, SLC6A3, SLC7A2, SLF1, SLIT1, SLX4, SMARCC1, SMARCC2, SMC1A, SMC3, SMCHD1, SMCR8, SMO, SNAPC2, SNED1, SNRNP70, SNTG2, SOX8, SP100, SPACA1, SPARC, SPATA22, SPATA31G1, SPCS3, SPECC1L, SPESP1, SPMIP11, SPTBN2, SPTLC1, SRGAP1, SRSF1, SRSF2, SRSF6, ST3GAL3, ST3GAL4, ST6GAL2, STAB2, STAG2, STAM2, SUCO, SUGP1, SUGP2, SUMO2, SUZ12, SYF2, SYNE1, SYNM, TACC1, TAF5, TAGAP, TANC1, TAP1, TAS1R2, TBC1D10C, TBC1D17, TBC1D25, TBC1D31, TBL1XR1, TBL3, TBX15, TBX21, TBX5, TBXT, TCF3, TCHH, TCP1, TDRD9, TEKTL1, TELO2, TENT5C, TESK2, TET2, TEX55, TGFB1I1, TGFBI, TGFBR2, THBD, THSD7A, THSD7B, TICRR, TINAG, TJP1, TMEM126A, TMEM132D, TMEM200C, TMEM248, TMEM91, TMPRSS5, TNC, TNFRSF25, TNRC18, TNRC6B, TOPAZ1, TP53, TPD52L2, TPH2, TRA2B, TRABD, TRAK1, TRAK2, TRANK1, TRIM24, TRIM29, TRIM41, TRIM49B, TRIM64B, TRIM71, TRIML2, TRNAU1AP, TRPC6, TRPM7, TRRAP, TRUB1, TSHZ1, TSPAN3, TTC28, TTN, TUBA8, TULP4, TUT7, U2AF1, UBC, UBE2V1, UBQLNL, UBR5, UBTF, ULK1, UNC13B, UNC5CL, USH2A, USP15, USP28, USP34, USP35, USP48, UST, UTP20, VCX3A, VN1R4, VNN1, VPS13C, VPS4B, VPS54, VPS8, VSTM5, WAC, WAS, WDR81, WDR91, WNK2, WT1, WWC1, XIRP1, XIRP2, XPOT, YES1, YRDC, ZBED5, ZBED6, ZBTB7A, ZC3H12D, ZC3H14, ZC3H15, ZCRB1, ZFP37, ZFP92, ZFPM1, ZHX2, ZHX3, ZNF106, ZNF107, ZNF114, ZNF235, ZNF25, ZNF267, ZNF276, ZNF326, ZNF428, ZNF469, ZNF487, ZNF511, ZNF518B, ZNF552, ZNF568, ZNF587, ZNF627, ZNF638, ZNF677, ZNF696, ZNF713, ZNF716, ZNF74, ZNF746, ZNF791, ZNF816, ZNF835, ZNF836, ZNF860, ZNF865, ZNF91, ZRANB3, ZRSR2, ZSCAN5C
Column: advancesADV2021004962-suppl2.xlsx-ST7-Unnamed_18
Caption: Click here for additional data file

Genes (956): ABITRAM, ACADS, ACAP1, ACBD5, ACSL4, ACSS2, ACTR3C, ADA, ADAMTS10, ADAMTS13, ADAMTS15, ADAMTS3, ADAMTSL4, ADCY2, ADGRA2, ADGRB1, ADI1, ADK, AFDN, AFG3L2, AFTPH, AGBL3, AGXT, AHDC1, AIF1L, AIFM1, AIFM2, AIM2, AK8, AK9, AMD1, AMMECR1L, ANKEF1, ANKLE2, ANKRD13B, ANP32B, ANPEP, ANXA3, AOC2, AP1M2, AP1S3, AP2S1, APLP2, APMAP, APOL4, APOOL, APTX, ARCN1, ARF4, ARGLU1, ARHGAP5, ARHGEF33, ARID5B, ARL8B, ARMCX2, ARPP21, ASIC3, ASMTL, ASPH, ASPRV1, ATG3, ATG7, ATIC, ATL1, ATP12A, ATP5PB, ATP6V0D1, ATP6V1A, ATP6V1B2, ATP6V1E1, B4GALT2, B4GALT5, B4GALT6, BCL2, BCL2L11, BCL9L, BDH2, BDNF, BGLAP, BHLHE41, BICD2, BIN2, BMX, BNC2, BRICD5, BST1, BTG3, BTN3A2, BTNL3, C1QTNF6, C1orf226, C2CD2, C2orf42, CA3, CA6, CABP1, CACNA1C, CALD1, CAMSAP1, CAPS, CAPZA1, CARMIL3, CASD1, CASK, CCDC146, CCDC149, CCDC170, CCDC62, CCL17, CCL20, CCN3, CCNB1, CCNB1IP1, CCND2, CCNYL1, CCP110, CCRL2, CCSER1, CCZ1B, CD151, CD3D, CD3G, CD70, CD80, CDKL2, CDS2, CEACAM8, CELSR2, CENPE, CENPW, CERK, CERS4, CFAP91, CFD, CGAS, CHCHD1, CHCHD10, CHCHD2, CHD6, CHST13, CHST2, CHURC1, CIBAR1, CINP, CIP2A, CISH, CLASP2, CLCN2, CLCN5, CLEC12B, CLIP3, CLPB, CLSTN2, CLTC, CLTCL1, CLU, CMTM3, CNIH4, CNOT9, CNR2, CNTNAP5, COG7, COL11A2, COL23A1, COL9A3, COMMD1, COMMD6, COPA, COX17, COX5B, COX7B, CPNE8, CRYBG3, CSNK1G2, CSNK2A3, CSRNP2, CTF1, CTSG, CTSZ, CUX1, CXXC5, CYB561, CYB561D1, CYB5R1, CYP4F2, CYP4F22, CYSLTR2, CYSTM1, DAP, DAZL, DCTN4, DCUN1D5, DDAH2, DDT, DDX51, DECR1, DEFA3, DENND11, DENND1A, DENND4A, DEPDC1B, DHX29, DISP2, DLD, DNAAF8, DNAH3, DNAJB6, DNAJC15, DNAJC18, DNASE2, DNMT3A, DNTTIP1, DOK6, DOK7, DPH6, DPH7, DRC11, DSC1, DVL2, DYNC2I1, DYRK2, DYSF, EBAG9, EEF2, EFEMP2, EFNA1, EIF2B2, EIF3C, EIF5B, ELL3, ELOVL2, ELP4, EMC8, EML5, EMX2, ENAH, ENDOG, ENGASE, ENPP2, EPHB6, ERICH1, ESRRG, ESYT2, ETFA, EVI5, EVL, EXOSC6, EXOSC7, EYA1, F8, FAAP24, FAM120AOS, FAM162A, FAM167B, FAM168A, FAM227B, FAM241A, FAM47E, FAM47E-STBD1, FAR1, FARSB, FBXO31, FBXO36, FBXO43, FCRL6, FCRLB, FDFT1, FGD6, FGF17, FGF2, FGF7, FH, FKRP, FLOT1, FOXN2, FREM2, FRMD3, FSD1, FTCDNL1, FZD1, GAL3ST4, GALNT1, GARS1, GASK1B, GBP7, GCH1, GCNT2, GDF5, GDI1, GDPD4, GDPD5, GHITM, GHRL, GIGYF1, GIMAP6, GIT1, GLA, GLI2, GLIPR1L2, GLRX2, GNG2, GOLGA1, GOT1, GPATCH2L, GPC2, GPR174, GPR19, GPR68, GPRASP1, GPRASP3, GRAMD1A, GRAMD2B, GRAP, GRB10, GRIK3, GRK3, GSTCD, GTF2F2, GTF2IRD1, GUSB, H6PD, HAT1, HBE1, HCCS, HDAC7, HEBP1, HEBP2, HERC3, HHIP, HIP1R, HMGN3, HNRNPA0, HNRNPA1, HNRNPA1L2, HNRNPD, HNRNPF, HNRNPH1, HOXB6, HPRT1, HSD17B10, HSP90AA1, HSPA4L, HTR2A, IFI27L2, IFI44, IFIH1, IFITM1, IFITM2, IFRD1, IGDCC4, IGSF8, IKBIP, IL17RC, IL18R1, IL19, IL1R1, IL4R, IL9R, ING1, INSC, INSL3, INSM1, ITGA4, ITGA9, ITIH4, ITM2A, JADE2, JAK3, JUP, KANK3, KBTBD6, KBTBD8, KCNIP3, KCNK5, KCNMB4, KCNN1, KCTD19, KCTD2, KCTD3, KIAA1217, KIF13A, KLF7, KLHL11, KLHL12, KLHL25, KLHL3, KLHL36, KLK1, KMO, KMT5B, KPNA1, KPNA5, KRABD2, KRT10, KRT13, KRT73, KYAT3, L2HGDH, LAMA3, LAMP3, LAMTOR3, LBR, LCT, LDLRAD2, LDLRAD3, LETMD1, LGALS12, LGR6, LIMS2, LINGO2, LONRF3, LPCAT3, LRMDA, LRRC26, LRRC28, LRRC41, LRRC43, LRRC61, LRRC8A, LSM6, LTF, LY6G6C, LYZ, MACROH2A2, MADD, MAEA, MALSU1, MAML2, MAML3, MAN2B1, MAP1B, MAP3K5, MAPK11, MAPK8IP2, MARCKSL1, MARVELD2, MATK, MBTPS1, MCAT, MCF2L, MCU, MED13L, MED8, MED9, MEGF10, MEIOC, MEST, METTL25, MEX3B, MFN2, MIB1, MIOS, MITF, MLH1, MLLT11, MMP15, MMP8, MPHOSPH6, MPRIP, MRPL13, MRPL20, MRPL27, MRPL38, MRPL58, MRPS18A, MRPS18C, MRPS28, MRPS7, MRPS9, MT1G, MTCP1, MTHFD2L, MTHFS, MTO1, MYCN, MYEF2, MYH3, MYH7B, MYOZ3, N4BP2, NAA50, NANOS3, NAT1, NBN, NCBP1, NDFIP1, NDRG3, NDUFAB1, NDUFAF2, NDUFAF6, NDUFB3, NDUFB9, NDUFC1, NDUFS2, NDUFS5, NECAP2, NECTIN3, NEK4, NETO2, NFATC3, NFIX, NFS1, NHLRC1, NIPA2, NKAP, NKPD1, NME8, NMT2, NOA1, NOG, NOL4L, NOP10, NOP53, NOS2, NPAS3, NR6A1, NREP, NSDHL, NSMCE2, NSUN4, NT5DC1, NT5E, NUDC, NUDT1, NUDT16L1, NUFIP2, NUP37, NUP93, NUS1, OFD1, OLFML2A, ONECUT3, OPLAH, OSBPL1A, OSBPL6, OSCAR, OXCT1, OXGR1, P2RX1, P2RY10, P3H4, P4HA2, PAFAH1B3, PAM, PARD6A, PATZ1, PAXBP1, PCBD1, PCBP1, PCBP3, PCDH10, PCDHB14, PCDHGA12, PCDHGA4, PCDHGA5, PCDHGA7, PCDHGA8, PCDHGA9, PCDHGB2, PCMTD1, PCOLCE2, PDE5A, PDE6H, PDHA1, PDIA2, PDLIM5, PDSS1, PDXDC1, PDXK, PDZD2, PEF1, PER3, PEX5L, PEX7, PF4, PGGHG, PGLYRP2, PGPEP1, PHC2, PHYH, PI4K2B, PIK3CB, PIMREG, PKHD1L1, PKNOX2, PKP3, PLA2G4A, PLAAT4, PLAU, PLEK2, PLEKHA7, PLEKHB1, PLEKHG6, PLEKHN1, PLRG1, PNOC, PNPLA4, PODNL1, POLB, POLD3, POLE4, POLR3D, POU6F1, PPA1, PPA2, PPCS, PPIC, PPP2R5E, PRAF2, PRDM16, PRDX5, PRICKLE1, PRICKLE2, PRIM2, PRLR, PROM2, PRPF19, PRPF39, PRPS2, PRRT2, PRXL2B, PSCA, PSMC4, PSMD1, PSMD10, PSMD14, PSMD5, PSMD6, PSRC1, PTBP3, PTCD1, PTGDR, PTGES3, PTGIS, PTGR3, PTK7, PTPN13, PTPRCAP, PTRH1, PTX3, PWWP2A, PXYLP1, PYM1, PYROXD2, QDPR, QRICH2, R3HCC1, RAB11FIP1, RAB15, RAB1B, RAB31, RAB38, RAB3IP, RAB6B, RAB7A, RAB9A, RABAC1, RABL3, RAMP3, RANBP6, RANGAP1, RAP1A, RAPGEF2, RASA4, RASAL3, RASEF, RASIP1, RBMXL2, RC3H2, RDH10, REPS1, REXO4, RGPD6, RHBDD1, RIMS3, RIPK2, RLN1, RNF122, RNF44, RNF8, ROS1, RPL26L1, RPS10, RPS15, RPS28, RPS6KA2, RPS9, RRAGB, RSL1D1, RSPO2, RTCB, RTF2, S100A1, SACK1H, SC5D, SCFD1, SCNN1D, SCRN1, SCRN2, SDHB, SDHD, SDK1, SEC23B, SEH1L, SEPTIN6, SEPTIN9, SERF1A, SERF2, SERGEF, SERPINB10, SERPINE1, SERPINI2, SETD6, SFT2D1, SFT2D3, SGMS2, SGSM2, SH2B1, SH2D3A, SH3PXD2B, SHBG, SHD, SHF, SHISA4, SIGMAR1, SIK1, SKAP2, SKI, SLC17A3, SLC22A5, SLC2A11, SLC30A4, SLC35A3, SLC35E3, SLC38A6, SLC38A7, SLC39A13, SLC4A8, SLC66A1, SLC9A3, SLC9A6, SLC9A8, SLC9B1, SLFNL1, SLIT2, SLITRK1, SLITRK4, SMAD2, SMARCC1, SMIM12, SMIM17, SMIM24, SMIM3, SMURF2, SNAPC1, SNRNP40, SNRPG, SNX2, SNX24, SNX8, SOCS2, SORT1, SOX4, SPACDR, SPATA32, SPATS2L, SPCS1, SPCS2, SPIRE1, SPOCK3, SPP1, SPR, SPRED2, SPTAN1, SPTLC1, SRGAP1, SRGN, SRP54, SRP68, SRPK1, SSB, SSBP2, ST18, ST3GAL2, ST8SIA1, STAG3, STAMBPL1, STARD9, STAT4, STAT5B, STMN3, STON1-GTF2A1L, SUCLG1, SUGCT, SYDE2, TAC3, TACC3, TAF4B, TAFA2, TANGO6, TAPBPL, TARS3, TAS1R3, TATDN3, TBC1D10A, TBX2, TCAP, TCEA2, TCEAL7, TDRD1, TDRD15, TET3, THBS1, THEMIS2, THRAP3, THSD1, TIAM1, TIMM10, TKTL2, TM6SF1, TMCO1, TMED9, TMEM123, TMEM126B, TMEM131, TMEM132B, TMEM134, TMEM144, TMEM170A, TMEM201, TMEM255B, TMEM266, TMEM39B, TMEM86B, TMEM91, TMT1B, TNFRSF10D, TNFRSF14, TOM1L1, TOMM40L, TOP1, TOX, TPD52L2, TPMT, TPP1, TPRG1, TRAF3, TRAF3IP2, TRAF5, TRAPPC6A, TRAT1, TREX1, TRIP4, TRMT112, TRMT61A, TSPOAP1, TSPYL2, TTBK2, TTC12, TTC21A, TTC3, TTC8, TTLL7, TTYH1, TUBA1A, TUBB6, TUBGCP3, TUT4, TXLNA, TXLNB, TXN2, TXNDC9, TXNRD1, UBE2A, UBE2E3, UBE2QL1, UBL5, UBXN2B, UCP2, UFL1, UNC13C, UNC5B, UNK, USP14, USP35, USP48, USPL1, UTF1, UTRN, VDAC3, VEGFC, VENTX, VEPH1, VGLL4, VLDLR, VNN1, VPS26A, VRK2, VWA1, WARS2, WASHC5, WBP1, WDR25, WDR45B, WNT8A, XIRP2, XKR3, XPC, XYLT1, YEATS2, YJEFN3, YPEL1, ZAP70, ZBTB10, ZBTB20, ZBTB24, ZBTB25, ZBTB46, ZBTB49, ZCCHC17, ZCWPW1, ZDHHC5, ZFP1, ZFP2, ZNF141, ZNF333, ZNF34, ZNF394, ZNF396, ZNF428, ZNF492, ZNF496, ZNF511, ZNF525, ZNF551, ZNF552, ZNF565, ZNF577, ZNF618, ZNF624, ZNF652, ZNF66, ZNF683, ZNF71, ZNF726, ZNF775, ZNF804A, ZNF823, ZNF827, ZNF836, ZNF853, ZNF862, ZNF880, ZNF91, ZSCAN25, ZW10
Column: advancesADV2021004962-suppl2.xlsx-ST11-Supplemental_Table_11_DEGs_associated_with_short_vs_long_EFS
Caption: Click here for additional data file

Paper: PMC8753201 (part 1 of 2)
